Paper: PMC11884686
Gene lists read by software from the paper's tables and supplementary files (Rummagene). Names were converted to human gene symbols, whatever the organism studied; row order is not kept.

Column: awae302_supplementary_data.pdf-0-Gene
Genes (6): LGI2, LGI4, ADAM23, ADAM22, LGI3, ADAM11
